Paper: PMC8113823
Gene lists read by software from the paper's tables and supplementary files (Rummagene). Names were converted to human gene symbols, whatever the organism studied; row order is not kept.

Column: datasheet2.xlsx-query2map_SMI_vs_Mod-Name
Caption: Click here for additional data file
Genes (37): ACADL, ACTC1, BIN2, C4BPA, CALR, CCT4, CCT8, CFL1, CORO1A, DNMBP, FABP2, FLNA, HSPA13, MSN, MUTYH, MYL6, MYL9, MYLK, PDE5A, PLCG2, PLEK, PPIA, PTMA, RAB1B, RAB27B, RAP1B, ROCK2, SIAE, SPTB, SRC, TAGLN, TPM4, UBE2V1, VAPA, VASP, VCL, ZYX
